Source: Rummagene, which extracts columns of genes from supplementary tables. Genes are given as human symbols even where the study used another organism, and not in the table's order.

Genes (18): AKT1 ALK APC CDH1 CDKN2A DDR2 EGFR ERBB2 FBXW7 HRAS KIT KRAS NRAS PTEN SMARCB1 SMO STK11 TP53
Column: WJG-23-8291.nxml--Gene
Caption: mutations that had been reported earlier in the COSMIC database were detected in APC, CDKN**2**  COSMIC and novel mutations detected by Ion Torrent sequencingSMARCB1APCCDH1HRASNRASEGFRDDR2PTENCDKN2AKITTP53STK11SMOKRASAKT1FBXW7ERBB2ALK

Paper: PMC5743500
